Paper: PMC9506554
Source: Rummagene, which extracts columns of genes from supplementary tables. Genes are given as human symbols even where the study used another organism, and not in the table's order.

Column: nutrients-14-03801.nxml--Genotype
Genes (4): BHMT, MTHFD1, MTHFR, PEMT
